Paper: PMC6822471
Source: Rummagene, which extracts columns of genes from supplementary tables. Genes are given as human symbols even where the study used another organism, and not in the table's order.

Column: 12920_2019_Article_607.nxml--Gene_symbol
Caption: statistically significant association with BCL2L1 (p-value = 0.012) and PIK3R2 (p-value = 0.021) (Table **4**)  Gene-based association studies for the six genes in the DHA signaling pathwayPNPLA2PIK3C2BPIK3R2GSK3AGSK3BBCL2L1
Genes (6): GSK3B, GSK3A, PIK3C2B, BCL2L1, PIK3R2, PNPLA2
